Paper: PMC4806766
Gene lists read by software from the paper's tables and supplementary files (Rummagene). Names were converted to human gene symbols, whatever the organism studied; row order is not kept.

Column: cin-suppl.5-2015-045.nxml--GENE_SYMBOL
Caption: features in the two classifiers based on OS with tight and loose prefiltering, while **Table 3**  Classifier nos. 3 and 4 – classifiers for PFSITGB8COL11A1CRYGDUnc5bTPK1BTNL8SYNPO2LCILPKIF26BEIF3KPYCRLCCNE1NIPAL2STRA6Bcl2l10ADAM32Npas3Ccl17Fam164cCYHR1Kcnd3STAT6CXCL12PCDHA5PROM1Col5a2Bias
Genes (18): TPK1, PCDHA5, NACAD, COL11A1, CRYGD, EPHA4, DCN, SRPK3, ADAM32, CLBA1, BTNL8, GREM1, PROM1, CILP, OBP2B, GALNT8, COL3A1, OBP2A

Column: cin-suppl.5-2015-045.nxml--GENE_SYMBOL_1
Genes (19): CCNE1, CXCL12, TPK1, SYNPO2L, STAT6, ADAM32, CILP, EIF3K, COL11A1, PYCR3, BTNL8, STRA6, PROM1, PCDHA5, ITGB8, ZFTRAF1, KIF26B, CRYGD, NIPAL2
